Gene lists read by software from the paper's tables and supplementary files (Rummagene). Names were converted to human gene symbols, whatever the organism studied; row order is not kept.

Genes (6): ACAN, ADAMTS4, ADAMTS5, MMP1, MMP13, MMP3
Column: v1.xml-Table_3-OA_markers

Paper: PMC3109142
